Gene lists read by software from the paper's tables and supplementary files (Rummagene). Names were converted to human gene symbols, whatever the organism studied; row order is not kept.

Genes (25): AHNAK ANLN ATAD2B ATXN1 CACNA1E CAMK1G CSPP1 DALRD3 FAT2 GRHL2 HERC2 HUWE1 LYST MED23 MTHFD2 NCOA3 PARP4 PCDH10 PIK3AP1 PRKD1 RAD51 RAD9A RSBN1 SEMA6D SMURF2
Column: main.nxml-Table_1-Non_CGC

Genes (23): APC ARID1A ATM ATR BAP1 BRCA1 BRCA2 CDH1 CSMD3 DICER1 EP300 FAT4 FBXW7 MEN1 NF1 PIK3R1 POLD1 PTEN PTPN13 RB1 SETD2 SMARCA4 SPEN
Column: main.nxml-Table_1-TSG

Genes (9): AKT1 ERBB2 ERBB4 GRM3 MET MTOR PIK3CA TNC UBR5
Column: main.nxml-Table_1-OG

Genes (7): ESR1 GATA3 MAP2K4 MAP3K1 NOTCH1 PRKAR1A TP53
Column: main.nxml-Table_1-Dual

Genes (35): AHNAK AKT1 ANLN ARID1A ATR ATXN1 BAP1 BRCA1 CACNA1E CAMK1G CDH1 CSMD3 CSPP1 ERBB2 FAT2 FBXW7 GATA3 GRHL2 MAP2K4 MET NCOA3 NF1 NOTCH1 PIK3CA PRKAR1A PTEN PTPN13 RAD51 SEMA6D SMARCA4 SMURF2 SPEN TNC TP53 UBR5
Column: main.nxml-Table_4-Gene

Genes (35): AHNAK APC ARID1A ATAD2B ATM ATR ATXN1 BAP1 BRCA1 BRCA2 CACNA1E CDH1 CSMD3 CSPP1 DICER1 ESR1 FAT2 FAT4 HUWE1 LYST MAP2K4 MAP3K1 MED23 MET MTOR NCOA3 NOTCH1 PCDH10 POLD1 PRKD1 PTPN13 RAD9A SETD2 SPEN TNC
Column: mmc1.docx-0-SYMBOL

Paper: PMC11399600
